Paper: PMC11203947
Gene lists read by software from the paper's tables and supplementary files (Rummagene). Names were converted to human gene symbols, whatever the organism studied; row order is not kept.

Column: ijms-25-06509.nxml-Table_1-Gene; ijms-25-06509.nxml-Table_2-Gene
Genes (7): CYP3A5 CYP3A7 CYP27A1 CYP3A43 AKR1C1 CYP1A1 CYP4V2
